Source: Rummagene, which extracts columns of genes from supplementary tables. Genes are given as human symbols even where the study used another organism, and not in the table's order.

Genes (12): ABCD4, MMADHC, MMACHC, MTR, CUBN, CD320, ABCC1, MMUT, AMN, TCN1, LMBRD1, TCN2
Column: ijms-25-08021.nxml-Table_1-Gene

Paper: PMC11311337
